Paper: PMC3240900
Gene lists read by software from the paper's tables and supplementary files (Rummagene). Names were converted to human gene symbols, whatever the organism studied; row order is not kept.

Column: 1476-4598-10-145.nxml--Unnamed_0; 1476-4598-10-145.pdf-5-Unnamed_0
Caption: the presence of various oxaliplatin concentrations from duplicated experiments for both the SW480 and HT**2**  Summary of the impact of siRNAs to deplete eight proteins in SW480 and HT29 colorectal cancer cell lines treated with oxaliplatin (compared to EC50 of siRNA against GFP)FBLFLJ20758HNRPKNONOPABPC1RALYRPS7RPS8
Genes (21): RALY, HNRNPL, MRPL19, MRPL43, NONO, RPS7, MBL2, MRPS14, MRPS7, PTCD3, MRPL9, ILF2, MRPS27, SERPINH1, C1QBP, HNRNPK, PABPC1, MRPL44, SYNCRIP, MRPL23, RPS4X

Column: 1476-4598-10-145.nxml--Gene_Name; 1476-4598-10-145.pdf-7-Gene_Name
Genes (7): NONO, PABPC1, RALY, RPS8, RPS7, HNRNPK, FBL
